Paper: PMC11821454
Gene lists read by software from the paper's tables and supplementary files (Rummagene). Names were converted to human gene symbols, whatever the organism studied; row order is not kept.

Column: CTM2-15-e70219-s001.docx-1-Antibody_Name
Genes (13): GAPDH H2AX SIRT1 SIRT2 SIRT3 SIRT4 SIRT5 SIRT6 SIRT7 SP1 TERT TSC1 TSC2
